Paper: PMC12657239
Source: Rummagene, which extracts columns of genes from supplementary tables. Genes are given as human symbols even where the study used another organism, and not in the table's order.

Column: 41586_2025_9539_MOESM3_ESM.xlsx-Flow_cytometry_antibody-Marker_anti-mouse_unless_specified
Genes (24): CD27 CD38 CD4 CD44 CD69 CD8A CTLA4 CX3CR1 ENTPD1 EOMES FAS G3BP1 ICOS IL7R KLRG1 LAMP1 PTPRC SELL SLAMF6 TBX21 TIGIT TNFRSF18 TOX VSIR
